Paper: PMC10259175
Source: Rummagene, which extracts columns of genes from supplementary tables. Genes are given as human symbols even where the study used another organism, and not in the table's order.

Column: v1.xml-Table_1-Gene
Genes (43): ABI3, ACER3, ADORA2A, ARHGAP9, ATP6V0D1, BCL2L14, BCL9L, BST2, C14orf93, CD47, CIMAP1B, CNTF, CXCR5, DCUN1D1, DPEP2, DTX3L, DYRK2, EEIG1, FAM177B, GNG2, GPD2, HAVCR2, HELZ2, IFI44, IFI44L, IKZF4, IL27RA, LAMA3, LMBRD1, LTB, MX1, MZF1, PPP1R18, PSMB4, PTPRCAP, RABGAP1L, RAP1A, SEPTIN9, SSBP4, TIPARP, TMEM71, TOM1, TRIM34
